Paper: PMC11520037
Source: Rummagene, which extracts columns of genes from supplementary tables. Genes are given as human symbols even where the study used another organism, and not in the table's order.

Column: 12885_2024_Article_13045.nxml-Table_1-Mutated_gene
Genes (7): MSH2, BARD1, ATM, BRCA2, CHEK2, XRCC2, MLH1

Column: 12885_2024_13045_MOESM1_ESM.csv--Gene_refGene
Genes (17): BAP1, BRCA1, MSH6, BRIP1, XRCC2, BARD1, ATM, RAD51D, MLH1, NBN, ATR, MSH2, BRCA2, PMS2, GEN1, PALB2, CHEK2

Column: 12885_2024_13045_MOESM1_ESM.csv--Gene_ensGene
Genes (20): BAP1, BRIP1, BRCA2, KCNK12, BARD1, MSH6, ATR, GEN1, ZAR1L, RAD51D, MLH1, PMS2, CHEK2, NBN, XRCC2, BRCA1, MSH2, PALB2, SMC6, ATM
